Source: Rummagene, which extracts columns of genes from supplementary tables. Genes are given as human symbols even where the study used another organism, and not in the table's order.

Genes (9): GCLC, GCLM, GSR, HMOX1, ME1, NQO1, PRDX1, SLC2A6, TXNRD1
Column: 41467_2026_72922_MOESM6_ESM.xlsx-FigS8-Unnamed_1

Paper: PMC13365234
